Gene lists read by software from the paper's tables and supplementary files (Rummagene). Names were converted to human gene symbols, whatever the organism studied; row order is not kept.

Genes (1038): NQO1 GASK1B PRPH CBX6 NCAPG2 COPS4 SRP9 METTL25 PALMD CLDN5 USP8 PCBD1 PGM1 CENPE ITGB1BP1 TOP6BL C17orf58 EXOSC8 CLDND1 CBR3 VIM TRAPPC11 CDC25C TPK1 SGCE MCM4 KAT6A CAPZA1 STIL HCFC1 GTF3C6 RUMY4 PAGR1 GOLIM4 RFC5 PROS1 ARHGAP22 SNX7 WSCD1 PAICS KLHL5 MYO5A DSCC1 PCMT1 DSTN GINS2 KIF23 DNASE1L1 LGALS3 IFI27L2 SETDB2 TFAM SCHIP1 RRP15 ARHGAP24 MBNL1 AMD1 CCNA1 DONSON ATP5MG OIP5 PPP1R16B H1-0 ST7 BNIP3 AURKA TSPAN7 CYTL1 MT1F FAF2 FCHSD2 SAP30 PARPBP NPRL3 AGL SMAD3 CAT HSPA5 CKAP2L GET1 TGOLN2 ERLEC1 ARSJ CDC45 NMT1 TFRC SNRK MAT2B EPAS1 MPC1 CNRIP1 NUSAP1 SLC25A19 RPLP0 GPSM2 RBM17 GOT2 KPNA2 SKA1 LDB2 BRD7 NIPSNAP2 PCNA YEATS4 LRP5 EIF1AX C21orf58 PCNP RNLS OTUD6B ADK ME1 CAPN2 VPS35 LYAR MRRF MTUS1 MGME1 KIF4A ANXA2 USP1 TEX30 CDC20 CALM1 SNX5 PMP22 RBBP9 NAV2 RGS4 HMMR NCAPD2 QPCT PIMREG OSTF1 NUCLEOLIN CXCL2 PHF14 ANGEL2 COX20 POLQ CKAP5 ITGA2 ART4 RWDD1 UBE2Q1 RPGR UTP14C ARPC3 RBM34 FRMD4A BCAR3 MCM2 ADAMTS1 PPP1R13B GTPBP3 MOCS1 AUNIP NR5A2 DNAJB12 TNFRSF1B HMGB2 ASCC3 ARMCX3 E2F2 MTCP1 MICU2 PBK F11R AK3 NUP88 MIS18A DENR AP1B1 BUB3 SBDS GORASP2 RPS23 NUP37 MCM3 S100A10 RESF1 CDC25A ZMAT2 TMEM106C ACER3 PRKRA ABLIM1 POC1B FRYL HJURP FBL SAFB TK1 BNIP3L SLC25A43 RIOK1 COQ2 C9orf40 CXCL8 CCL16 ANAPC1 CENPW RAP2C GMNN SHMT1 RAB35 ITPRIP YAP1 THAP10 GPBP1L1 MELK CTC1 NOP58 NAP1L5 CDCA4 SVBP PIGN LARP7 NUP43 CEBPZ GCLM NUP54 MRFAP1L1 MTRF1L NTN4 UBE2D2 STEAP1 IGF2BP2 CRACDL CENPM AGFG1 PRIM1 CD59 ZNF207 CEP128 RTTN INIP CENPQ UBR7 SNU13 DNAJC10 CCDC14 AKAP13 ADSS2 EFCAB14 CCNF ADCY3 ADSL NCK2 ORC2 LSM3 RCN2 EIF2AK1 CS NDC80 HNRNPC DUSP6 SNTB2 TFDP1 GNPDA1 LANCL1 HEY2 MCM7 ECT2 FBXW7 PLPBP FANCE MYOF RAD21 SLX4 BCCIP ATG4A S100A16 OXCT1 ADAMTS18 CD276 MTIF3 FANCD2 ELOVL6 PRRC1 HIGD1A ZWILCH RXYLT1 SNX16 TUBB FLI1 SMARCA1 RTL8C CCM2 RAD51C WBP4 KRT19 SEPTIN7 SPC25 FEN1 ZMYND11 LAMC2 HROB PTMS SKAP2 SMPD1 MANSC1 ORC6 RSRC2 G3BP1 MAPKAP1 TRIP13 SCAMP3 UBQLN1 PHACTR2 RAPGEF1 UPF3B MCM6 CAPZB PAPSS2 ACO1 FRG1 METTL9 LMO4 HACD1 LARP1B DLGAP5 BCLAF1 CKAP2 SMC2 BMX MTRFR CCL15 ADISSP SLC47A1 NFIC CHAMP1 ACAA2 SPDL1 CRELD1 TMX3 GLS MRPL33 SNX3 SUN2 GALNT15 BUB1 FTH1 NID2 OSTC BIRC5 SASH1 RPL39L YBX1 FAR1 RPL23A SYNE3 POLR1E SPATS2L SLC25A42 JAZF1 PEAR1 ZWINT FN3KRP CDKN3 MCM5 PHLDA1 SEPTIN9 RAPGEF5 BMP6 SLC35F2 DEPDC1B PREPL POLA1 CKS1B CARM1 CDC42EP2 NSG1 SGIP1 MTDH ASNS ANAPC13 LOX RAC1 GOT1 OXR1 RPA1 EMC9 PHF19 HOPX STX6 CTCFL SEC14L1 BID CDC7 EEF1A1 GPN3 RNASEH2B PLCB1 KIF15 MEX3C KIF11 TXNRD1 DDX21 CPD HELLS UGDH CTSK COQ3 TMEM9B MGST1 MAP4K4 MIF4GD CTDSP1 YWHAB SLC1A1 KCTD12 HADH LTA4H MARCHF3 POSTN KIF20B HAUS7 ATG5 RBBP7 GTF2A2 PTGER4 SCMH1 ARHGAP18 FOXJ3 PPP1CC POC1A STK32B DTL SLC30A5 ABCA3 WDR4 TOPBP1 CWC27 CLEC1A ENOPH1 NNT TOMM34 SCAP HCFC1R1 PFAS ATF6 PAK2 GGCT ECHDC1 NEMP1 ITGB3BP SUCLG2 TMEM97 GLTP ARHGAP21 NAGPA CEP44 SNRPD2 DEPDC1 AMY1A DPY19L1 IPO11 VPS26C RANBP1 RRM1 PLK4 JADE1 GINS3 MAP3K20 DNAJB11 DENND10 FAM120AOS NEK2 SAR1A CCP110 AURKB NR2F1 NR2C2AP CCL14 SMCO4 SRP72 ZW10 ABCF1 DIAPH1 PAQR4 SETD3 C18orf21 ZFP91 EXO1 UBE2T KYAT3 KNTC1 COPS7A CCM2L SLFN11 COLEC12 CDK5RAP2 NDE1 CDK4 PCLAF POLE2 RAD54L FAM120A PUS1 CENPU CRKL TEAD4 MYRIP CCNH EXOC6 ATP6V0E2 ZDHHC16 PAQR8 RAD23B MINPP1 TMEM14B LAMTOR3 PNMA2 BIRC3 LYVE1 KIF22 BCAT2 APAF1 HNRNPDL VCP EPS8 RPL22 POLE4 SUV39H1 CCDC59 PABPC1L DR1 KCTD9 NASP SOBP MID1 MAOA KIF14 HPF1 DCTPP1 TXNDC15 TUBA4A LRRC32 CCDC50 GNG10 RAPH1 DBNDD2 TMEM14A TBC1D4 ZNF467 GPATCH4 MRPL1 CCDC25 CEP78 RPN2 ATP5F1C LSM5 PNPO RSRC1 CEP63 HEBP2 GID8 FNBP1 FANCG EIF3J SLC9A1 BTG2 POGLUT3 UBE2C TRMT5 RPA3 CDK2 FERMT2 DPYSL4 ZNF512 EIF1B THAP12 SYNC SULT1B1 MANF MORF4L1 ARPC5 TUBA3D EVA1C DNAJB4 CALU MRPS6 RACGAP1 TSPAN18 YBX3 MGAT4A TIPRL SEC22A FABP4 VPS26A SLC35E3 PLAAT3 ANLN MLH1 SLBP RALBP1 PPP1CA STN1 OSBPL8 SLC7A14 APIP GLE1 NENF HIRIP3 SLC44A1 EXOSC9 BMI1 RALB CDCA3 DNAJC9 ADIRF TACC3 RNASEH2A GABBR2 MSRB3 SNRNP27 SACK1D CLASP1 HPRT1 DNAAF5 CENPN TCEAL8 CCDC34 PPP1CB MMRN1 PPM1D PPARG FABP5 TANK GMFB ARMCX2 PRXL2A PRKCA CMBL TFPI E2F7 USP14 PPFIBP2 POLE3 TUBB4B NLGN1 NCAPG SERF1B GTF3A RPP40 CAV1 CCDC91 SGO1 EIF2B2 ST6GAL1 SCARA3 SGO2 CANT1 FANCI ADRB2 CALCRL MRPL51 CD44 KIF2C NICN1 SLC38A1 TDRD7 PAK1IP1 NUP107 HDGFL3 SRSF6 RBBP8 STAMBP TMEM123 NT5C NUF2 EPHA4 POLA2 CEP55 MTHFD2 DPYSL2 MTFP1 NUCKS1 CASP2 UHRF1 CCNB2 LYSMD2 DNMT1 ADD3 AHCTF1 SREK1 SLC2A4RG OSGIN1 HSPA14 C1orf115 PPT1 CMC2 EIF5B SLC25A20 KIAA1549L TSNAX GMDS TDP2 JAM3 MZT1 DYNLT3 SLC71A2 WSB1 TMT1A URI1 TTL VAMP8 TOP2A MAMDC2 PSRC1 TTLL12 PGM2 TSEN15 KTN1 LARP4 PLEKHG1 CCNE2 CTNNAL1 PLAUR PFN1 CGNL1 TMEM230 EIF4G2 ABCB7 ANGPT2 RALGAPA1 SPC24 MAP2K3 HAUS4 PPP2R3C CAPZA2 NUCB2 RRM2 RAC2 CDCA5 PDCD6IP PTTG1 MAD2L1 CENPK RPSA NAP1L1 RPL15 H2AZ1 CPNE8 ASPM PSIP1 RFC1 NUDT15 PPA2 ARL2BP C9orf78 TYMS ALDH4A1 TJP2 ANKRD11 UBE2D4 MGP HMGN2 ANXA4 MNS1 LIMCH1 FSAF1 CASP3 DUT CLK1 TRIM4 REEP5 SLC44A2 KNSTRN MYH10 ATG4C SPRY2 ADIPOR1 PERP RPS5 ACAT1 ATMIN COL17A1 CHAF1B SYBU BOLA3 BUB1B BLOC1S5 CCNA2 STMN1 ARMC1 FST ATAD2 SH3BGRL2 SH3D19 SLC43A3 AMY1B COL13A1 KCNK6 CDT1 SIVA1 TUBD1 SMC4 GAS2L3 MIS18BP1 AKR1C4 NCKIPSD MIS12 SAAL1 SLC25A24 RFC3 RAB33B NAV1 CAST SDHC CANX BARD1 NDUFAF2 LRR1 GOLGA4 CRIM1 AIF1L NFIB SKA3 CAVIN2 CCDC77 FBXO5 PTGES3 MOB4 MRPS17 TIMM21 FIRRM TEDC1 TAF1B TRAPPC6B KRT10 CDCA7 COBLL1 GSTO1 SLK MRPL15 TPX2 DEK GRN FAM111A THOC2 SIRPA ALDH6A1 SCRIB FOXM1 HIBCH HIBADH ID1 WLS GPD1L NCEH1 INPP1 WDR54 FAM133B RTRAF SMAP2 NDUFAF5 CHEK1 MMS19 MAP1B AFAP1 VRK1 DIAPH3 UGP2 ROCK1 LRP8 TCEAL3 CHM GNA12 CMPK1 TMEM237 TTK DTD1 PLOD2 TUBA1B CDCA8 C12orf43 FAM107B HNRNPA0 BRCA1 TNPO1 KLF2 ST6GALNAC3 PHF5A CLEC2D SDCBP WDR83OS DARS2 FLOT2 F2RL1 IGFBP3 PPFIBP1 PRKCH C6orf62 CENPA CKS2 FAM89A DCK CRY1 ASGR1 RFC4 DDIAS SHISA5 CCDC106 UBE2J1 STX2 TRA2B RASSF2 MMP10 TRIB3 RSL1D1 PRC1 USO1 KIF20A CMSS1 SMIM19 PLPP3 MCM10 C1GALT1C1 MALL BRIX1 PTPN11 ALDH3A2 SYT11 MIX23 RAPGEF2 CCNB1 GTF2H1 SLC7A2 HACL1 KAT2B SAPCD2 ODC1 GFOD1 GPR162 NUDCD2 TMEM47 TACO1 HMGN4 ANTXR1 TPD52L2 SMAP1 HIF1A ZSCAN31 ARHGEF6 PDS5A MAP3K7CL DNAJB9 IQCK NOC3L PDE7B CDCA2 DYNLT2B RAD23A GMFG IRF2BPL ENOSF1 DCAF8 SNAPIN CCDC92 DEPP1 CD99L2 AHNAK2 TMBIM6 FAM241A RAD51AP1 KIFC1 TOMM40 TACC1 CPNE3 CENPF PHGDH SRPK1 CLCC1 UTP3 CXCL1 RFTN1 CYYR1 PTX3 SESN1 PABPC1 DPYSL3 BORA ATP1B3 ERGIC2 HACD2 TSTD1 GALNT10 GTSE1 ADAMTS9 RAB27A ACTR3 NOL6 ADGRG1 ANKRD28 ACKR3 PRTFDC1 KIFBP TTF2 KIF1B AKTIP RTN3 TMEM183A ZCCHC17 GABARAPL2 PLAC9 PARP1 SYT15 JOSD1 BLVRA RRM2B EEF1E1 FAM107A CLDN11 CDKN1B ACTG1 AMY1C FAABTP ANXA3 DERA CDC25B EMILIN2 PTP4A2 MRPS31 SERBP1 TBC1D8 LHFPL2 CPAP CTDSPL ATPAF1 DUSP22 IDNK SKA2 HMGB1 TUBA1C SRSF11 ASF1A
Column: 3984280.f1.xls-miR-103a-2-5p_Summary-Genes_significantly_repressed_1_5-fold_by_miRNA_over-expression_in_HAECs
Caption: Supplementary Dataset 1: Predicted MicroRNA Target List

Genes (29): JAM3 ZNF207 PGM2 MAP2K3 BNIP3L PTPN11 CCDC50 RAD23B LMO4 HIF1A RALGAPA1 RAD21 HSPA5 LARP1B PARP1 TFRC HPRT1 BMI1 ABLIM1 CD44 PTGER4 PROS1 ACAT1 AMD1 ATF6 VRK1 PIGN CHM POLA1
Column: 3984280.f1.xls-miR-103a-2-5p_Summary-Predicted_targets_repressed_1_5-fold_by_miRNA_over-expression_in_HAECs_and_differentially_expressed_in_PMBCs
Caption: Supplementary Dataset 1: Predicted MicroRNA Target List

Genes (245): TRIM4 DBT VMAC SPMIP5 D2HGDH SLC2A6 SMG1 AIG1 GPR78 TENM3 SLC25A10 ATP6V1C2 BRI3 RABL2A GPS1 PYY YIPF3 B4GALNT1 SCLT1 FAM221B MINK1 ZC3H8 AAK1 TSPAN18 PPP1R36 NME7 MITF RBM38 SHMT2 FSCN1 NUDT10 SLC8A2 RHOT2 KAT2A NCAPG2 PTBP2 C8A HPD CHST3 DUS1L AGPAT4 FJX1 CNOT3 LGALS3BP TMEM138 TMEM184A MPZ RHPN2 PDIA5 KCNMA1 AMIGO1 RNF213 PSME3 ADGRB1 TTC22 PRELID3B KCNC3 CDT1 GLI2 GORASP2 TMEM154 RUSC2 SOX12 KLHL21 INTS2 ISM1 MUC2 ISYNA1 SHISA5 ANKRD11 C6orf136 TRPC7 MYO1C TUBB6 SORCS2 PDLIM7 HOGA1 TMEM119 PAX2 APC2 EHD2 ORAI1 PLPPR2 CLYBL USP10 SCRT2 NELFA APPL2 IDH2 SETD3 CPZ ZNF587 KIF1A TMEM200C ZNF282 UFSP2 CYB5R3 LRRK1 NUMBL MYO18B MAN2B2 TSPAN17 SF1 RAB3D CAPN9 NOS1 FNBP1 HES7 SNX15 C22orf42 SFRP4 DBNDD2 SLC12A4 PANX2 MAP3K11 DGKZ MAPK1 CELF5 POM121C TMEM229A OSBPL5 DLGAP4 SKIC2 MTFMT CTRB2 LRP5 ZRANB3 ATOSB TGFB1I1 TRAPPC1 SIX2 DNMT1 DMPK BMP1 EFNB2 ABCC5 FAM43B CATSPERG SCUBE1 WDPCP CAMTA2 SIGLEC8 MORF4L2 TOLLIP LONP2 HS3ST2 SGSH GNAL NPAS4 MROH6 COG2 DHRS7B LIMK1 CEND1 HCN2 CDK12 WT1 SQSTM1 GMPS FLNA FLYWCH1 SPIRE2 CYB5R5 AMDHD1 IGFBP3 H6PD VPS4A CD247 IRF9 SPCS3 AGAP2 DRC8 MCF2L2 SOCS5 GNA11 CD34 BCAR1 RASL10B PRDM15 TUBGCP6 FETUB HRH2 MGRN1 EIF4E2 NCAPD2 CCNF CTSH USP3 ARHGAP26 UNC13A HAVCR1 SPOCK1 ITPR3 LCMT2 EHD3 HCFC1 LIMD1 SOX2 SLC39A13 RTP5 SLX4 GDF11 SZRD1 P2RY13 HES3 RAVER2 GPR12 ABCC8 CDC25B EGR4 DIS3L2 MEX3B REXO1 DRC2 STAT1 ALX4 NKAIN2 CALU RHBG RNF39 PRSS35 ZSWIM8 STXBP1 ADAMTS4 OPRL1 DNAJC5G FAM78B KCNT1 LTBP4 SUN2 ZNF213 MOB1A MFHAS1 ALPG ZFYVE26 TMEM248 ZCCHC14 INMT C1orf21 LGI3 ATCAY LINGO3 DBH SCARB1 TEX28
Column: 3984280.f1.xls-miR-585-5p_Summary-DIANA_microT_predicted_targets
Caption: Supplementary Dataset 1: Predicted MicroRNA Target List

Genes (971): KIDINS220 RNF138 MPC1 DCUN1D5 RBBP7 TBPL1 KBTBD2 WDR4 NUSAP1 IQCC UGP2 PARP1 ORC3 KIF23 TIMM8B PTGES3 SNRPF ADRB2 RBBP8 PSMB8 PDHA1 PRC1 ZNF467 UBE2D4 GSDMC TOMM20 SCARA3 WDR75 CENPA C17orf58 CCDC85A HIRIP3 DKK1 TAP2 NASP SLC25A25 TEX30 DIS3L ST13 PEX2 SRPRA GBP3 MTMR9 DIAPH3 AURKB CCNB1 WWC3 TMEM14B SHROOM3 HMMR RFTN1 CENPM CCDC14 TMEM263 SNX17 PLCXD1 EEF1A1 USP13 PSMD14 USP18 SERP1 COL8A1 IFRD2 C21orf58 UBE2C CTSL CCDC59 INSIG1 SWAP70 RNASEH2B PDS5B TRIM5 MFNG WBP4 CENPW FABP5 ELP6 SPARC PABPC1L MRPL39 VAMP5 TTC32 DONSON LHFPL2 FBXO8 GRB14 SNX7 SNU13 CDC45 FN3KRP UBE2V2 RAD54L CGGBP1 ELOVL6 KIF2C RABGGTB MIS18A NEMP1 TRAPPC6B PSRC1 PIR PAGR1 LRRC20 SLC25A19 NIF3L1 TUBA4A HYAL1 PPP1R12A CLDND1 GCH1 GLA SERPINB1 YEATS4 RFC5 FAM241A OXCT1 WARS1 LMO4 SPIN4 SPC24 LSM4 MYC EBNA1BP2 RSRC2 GMFB RIOX1 DDX39A ZFYVE26 ASPM SNX5 CITED2 FANCI IDNK MCTS1 RTTN ATP5IF1 TTF2 ORMDL1 SRSF3 TRIM25 NPM3 HAUS7 DENND11 OAS2 POLE3 TIMM21 NECAP1 CNOT9 BOLA3 TAMM41 HIGD1A ANXA3 SULT1B1 NT5C3A DCTPP1 RNF170 TEDC1 HAUS4 PHGDH ENOPH1 GCLM IL6 SDHAF3 PSMC2 CCDC190 GIMAP7 IGFBP6 RBMS2 EPRS1 CAV1 CENPN CENPU MSL3 SHMT1 TK1 MT1F CDCA3 CCDC106 COL13A1 EXO1 CHMP2B TOMM5 LYSMD2 POLR3GL PCLAF LAP3 H2AJ POLQ LRRC32 PBK KCTD3 CCL15 ZNF512 CORO1C CCNE1 RPA1 PRPS1 CDC20 MLEC TIMELESS PIGU RWDD4 ANAPC4 EIF1AY POLR3K SEC11C NOC3L SKP2 UBE2E2 GAS2L3 BCL2L12 MTCP1 ALDH1A1 SLC35A5 IFIT2 ABCC3 TOPBP1 UBE2J1 UBE3A EEF1E1 LANCL1 SUCLA2 ALG6 VDAC3 SREK1 RFX5 XPO1 EMP3 RBM25 MGLL TACSTD2 RAPH1 RRM1 LIN9 DYNLT2B DIPK1B APOBEC3B POLA2 TOMM34 ECI2 PIGN LHFPL6 RNFT2 BARD1 DPYSL3 CDCA7 SUV39H1 NNT EMC9 DPY19L1 FBL CDK2 HOPX DCAF12 NAPRT NCBP1 EMILIN2 GPN2 YAP1 ZNF207 MYRIP VPS26A EIF4G2 PLEKHA2 SLC37A4 PNRC2 MGAT2 MTFP1 ADAMTS1 CLCC1 ANAPC13 ELOC VRK1 ANXA2R MMADHC PLGRKT MAPKAP1 PCNT RFC3 RPL34 SMC2 RAB21 TFRC AGL MIS12 BRWD1 CCL16 YWHAH ATAD2 DNAJC9 SPDL1 SLX4 TPX2 THEM6 ANAPC1 CEP55 CEP15 GIMAP1 CDCA2 DNAJB4 RFWD3 ACAT1 ABI3 HMGB2 TRAM2 HINT2 HNRNPC CHAF1B NDC80 RAD21 DUSP23 COQ3 EXOSC8 FIGNL1 POLD2 CHFR MRRF ZMAT2 NIFK PAPSS2 CDCA5 LSM5 POSTN POLA1 DR1 IFT122 NUF2 TRA2B HEG1 DDX47 GSTA4 WBP11 CENPF NUP205 SPC25 ADK TXNRD1 TMEM88 INCENP NFATC2IP PPA2 PSIP1 TTK NUP88 MNS1 NDUFC1 CPNE3 CAPZA2 HSPA12B PRKAR1A ZNF706 GTF3A RNF213 PHACTR4 PGK1 CCNA2 TSEN15 NCAPG EIF1AX VCP PLK4 PSMA2 UCHL3 MTMR10 ZDHHC2 SCD PERP ORC6 CTSO MAP3K20 FAHD2A C18orf54 ATP6V0E2 SMC4 TM9SF4 NANS SQOR PIGK FBXO5 STMN1 GGH TMEM14A APLN SBDS FEN1 SLC35F2 GTF2A2 KIF14 RILPL2 COL17A1 MKLN1 ME1 IBTK RPL36AL LBR TARBP1 JADE1 DDX60 CXCL1 COQ2 CSTF3 MLLT11 CCND3 AXL ZNF823 CDC25A MGST1 LAMP3 HOXB2 SLK RAB17 DLGAP5 MANF NOP58 CENPE CDC25B AIFM1 KIFC1 FBXL13 KPNA2 MRPL42 SCAF11 DYNLT3 CANX MED20 RPL39L ANGPT2 CEP192 KIF4A SNX3 PPIL1 TMEM106C ELF1 KANK1 MDC1 STARD3NL CD59 SEC61A1 PPA1 MPPE1 ZNF512B FNBP1 PFAS VCAM1 DUT H2AZ1 HNRNPH3 LRRC58 MTPN KCTD12 NCAPG2 BIRC5 SLC30A5 ID1 TAF1B TBCE NUDCD1 CACYBP LAMTOR3 HELLS TXNDC15 CFH SNRPA FAABTP DARS2 S1PR1 MSH6 CHMP4A STX2 BRIX1 HNRNPA1 FANCG TEAD4 NCAPD2 HMGN2 NDUFAF2 CLSTN1 TUBB CYC1 FANCD2 GTPBP4 C1QTNF6 DSN1 KIF20B CKS1B MMRN1 MCM3 COMMD2 STEAP1 YY1 MYOF GGCT PIK3C2A CFI MAK16 MSRB3 CCL14 WDFY1 E2F2 DSCC1 AKR1A1 PLAAT3 RTP4 PRDX6 WDR33 SLC38A2 GPER1 SACM1L SMC6 NMT1 FAM111A HSBP1 HROB RAB11A APPBP2 UBE2E1 SAPCD2 CCNH CBFB CPNE8 CTNNAL1 PNPO DDIAS EFR3A NUDCD2 NUCLEOLIN NHLRC3 CXCL2 TENT5A RNLS GSDMD TNFSF18 CHEK1 NAA38 SGO1 ESD GTF3C6 NR1H3 LYAR COA1 SLBP ADSS2 POP5 GLUD1 ARL2BP NDN NTN4 USP1 JAZF1 RPS7 S100A3 TUBB4B MALL CAPZA1 SEC23A C9orf40 RAB27A PARP2 BUB3 FAM162A GINS2 SLC48A1 CEP78 SRSF4 MCM7 NUP43 KCTD9 HMBS HSPA5 MYO5C CEP128 TMEM123 GIMAP2 MCM2 AMN1 RMDN3 SLC8B1 HPRT1 HCFC1 CALML4 KNTC1 GLE1 MCM4 TMEM237 TUBA1C ATP5F1C COQ5 CAPRIN1 EXOSC9 ATP1B3 RNASEH2A COX20 MRPS31 DPY30 FAM120AOS ANXA2 IMPA1 FEZ2 SRSF11 RACGAP1 GTPBP3 CDT1 SRRM1 GOLT1B MCM10 ADIRF METTL25 TMEM97 ZRANB2 FANCE UHRF1 ST6GAL1 HDDC3 RNF20 SUMO3 NIPSNAP3A ZWILCH RNF7 CPAP PARPBP SYNE3 UAP1 TMEM171 HACD2 SCHIP1 SORBS2 UBE2T SLC20A1 RRP15 AARS1 SLC25A24 CLK1 STARD8 COPS4 TOP2A PRTFDC1 GIMAP4 ANLN GJA1 TDRD7 CRY1 PHLDB2 DEPDC1B TMED10 IGFBP1 SLC35A3 NEDD4L KLF2 CYSTM1 FEM1A ATP6AP1 MAPRE1 FYTTD1 ANXA1 FHIP2A EEF2K ITGB3BP NOP56 MIX23 HNRNPA2B1 DEK RAN PRMT3 CMSS1 FJX1 PIMREG HIBADH UCHL5 ZWINT NT5C PRIM1 FANCL RRM2 SACK1D FIRRM ST6GALNAC3 PTGR1 LRR1 ANKS1A STX3 LRP8 DTL RNF167 SKA1 PNPLA8 DENR RPL29 CEP44 MCM6 TRNT1 ACTRT3 SLC7A14 TUBA1B CDCA8 BRCA1 ANXA4 LARP4 MT1X HACD1 SNCA ACYP1 SUOX DNMT1 PGM2 RPA3 CCNE2 PPIH TMEM126B SGO2 G3BP1 MCUB CTSK BLTP3A USP38 EXOSC6 TSPAN4 TRIM7 EIF4A2 NMI LAMB3 TBC1D16 CBR3 LSM3 APOL3 LDLR NCKIPSD PNMA2 BCCIP RAC1 CLEC2D ABCB7 RBM34 MAOA SLC25A15 MIF4GD METTL1 C19orf33 AMD1 DDX21 RUMY4 MOB4 KIF20A ZSCAN31 NDUFA8 CRACDL VAMP7 NEK2 SMAGP SNRPA1 THAP10 CWF19L1 ARHGAP19 KIF22 KIF11 RNF34 AURKA JOSD1 HSD17B2 MGME1 PSMA3 H1-0 HTATIP2 RMI1 BTAF1 PHF19 SH3KBP1 GPBP1L1 INIP ADISSP CRIM1 PFKM XPO5 MCM5 TUBD1 QDPR BIRC3 ARV1 GBP1 PLSCR4 CEP20 NOSTRIN PRMT6 DNM1L GALNT15 CCM2L SUB1 DYNLT1 SLC16A5 AGK STAMBPL1 MAD2L1 FOXM1 UBASH3B WDR12 ODC1 LGALS3 CIDEA AUNIP POLE2 PKP2 DERA MND1 TPK1 PSME3 NCK1 DLAT TM2D3 PLAC9 MRPL3 DNAJB12 NOL6 CHAMP1 CDC25C TRIP13 CENPK SCO1 MASTL CLDN11 SLFN11 MELK BCAR3 GOLM1 CXCL8 MIS18BP1 MTHFD2 SRSF7 PAICS DEPDC1 C5orf34 QTRT2 TROAP POC1A ECHDC1 PTTG1 GFOD1 ENO1 NUDT7 NAA50 PAWR CKAP2L MPZL2 CAVIN2 SYT15 MPLKIP TSEN2 CCDC34 PRKCH CDC7 SPNS1 CDK5RAP2 TNFRSF6B PDE7B ENOSF1 FST TERF1 DKC1 ANKRD46 HCFC1R1 CNOT1 RFC1 WSB1 GTSE1 IFIT5 OIP5 LIMS2 RAD51AP1 NUP54 EZR MET SLC7A5 POLR3B BUB1B NUP107 PSMB2 ASB3 ANKMY2 RNF144B CTC1 BUB1 DIPK2A MRPS17 CTDSP2 CDKN3 C4orf33 NCOA7 BTN3A2 ACTR6 ROMO1 CENPQ CCDC77 PSMG1 ATP5MC1 SMIM19 MCL1 FTH1 PURA FAR1 ATP11C C2CD5 SKA3 AP4B1 HJURP ECT2 GOLPH3L RGS4 NR2F1 FBXL3 FAM107A SKA2 MZT1 KNSTRN CCNB2 TFDP1 EIF3J RANBP1 CEBPD SLC35G2 NUP37 GINS3 RFC4 ITGB4 CKAP2 SMARCA1 RHEB TUBA3D COX7A1 SNRNP25 CAT FAM24B LYRM1 FNTB FLI1 IFI27L1 PSMG4 CKS2 SERBP1 HAUS8 PPIL3 SMCO4 C1orf53 STIL CCNF TRMT5 TACC3 FKBP5 EPS8 IQCK YTHDF1 ELOVL5 INO80 BORA HAT1 EPAS1 RMI2 TGM2 CMC2 MTERF3 TMT1A KIF15 GMNN GABARAPL2 RAB1A PRDX3 PNN CCL23 TSPAN14 MED16 PRR11 SLCO2A1 SKAP2 OTUD6B
Column: 3984280.f1.xls-miR-585-5p_Summary-Genes_significantly_repressed_1_5-fold_by_miRNA_over-expression_in_HAECs
Caption: Supplementary Dataset 1: Predicted MicroRNA Target List

Paper: PMC5474262
